Gene lists read by software from the paper's tables and supplementary files (Rummagene). Names were converted to human gene symbols, whatever the organism studied; row order is not kept.

Genes (11): EN1 EOMES HNF4A LEF1 MEIS1 MZF1 NFATC1 NR2F1 SOX9 STAT3 TFCP2
Column: ijms-26-10282.nxml-Table_1-Gene_Symbol

Genes (19): FIGLA FLI1 HIC1 HSF1 KLF4 LEF1 NFIC NKX2-5 PAX2 SMAD1 SMAD2 SMAD3 SMAD4 SMAD5 SMAD6 SMAD7 SMAD9 SOX9 VDR
Column: ijms-26-10282.nxml-Table_2-Gene_Symbol

Genes (6): CSF1R DUSP6 HSPA1A NF2 SIAH1 UBE2J1
Column: ijms-26-10282.nxml-Table_4-Gene_Symbol

Genes (6): CCND1 ITGAL ITGAV PRMT1 SIRT2 STAT3
Column: ijms-26-10282.nxml-Table_5-Gene_Symbol

Genes (6): ITGA1 ITGAL ITGAV ITGB6 PRMT1 PTPRD
Column: ijms-26-10282.nxml-Table_6-Gene_Symbol

Paper: PMC12607680
